Gene lists read by software from the paper's tables and supplementary files (Rummagene). Names were converted to human gene symbols, whatever the organism studied; row order is not kept.

Genes (9): TEAD3, SRC, ERCC2, ABCB1, ACVR1C, AKT3, MECP2, VEGFA, CUL2
Column: fimmu-13-1050917.nxml--Target_genes; fimmu-13-1050917.pdf-2-Target_genes
Caption: in the early diagnosis and determination of prognosis of ovarian cancer (106, 107) ( **Table 2**)  Details of exosome-derived miRNAs targeting the TME to regulate ovarian cancerCD163/CD206BAX/CASP9/CASP3VEGFAIntegrin-β1SRCCD63/CD9HPMCsCUL2MECP2TEAD3PI3K/AKTABCB1ERCC2ALK7MDR1/PTENAKT3NF-κB1/c-Rel/ELK1

Paper: PMC9684721
